Paper: PMC10202124
Source: Rummagene, which extracts columns of genes from supplementary tables. Genes are given as human symbols even where the study used another organism, and not in the table's order.

Column: crc-22-0443-s06.xlsx-Supplemental_Table_6-Unnamed_1
Caption: performed a protein network analysis by taking core enriched genes within the Hypoxia signature (**Supplementary Table S6**)  Supplementary Table S6. Core enriched genes within the Hypoxia signature  Click here for additional data file
Genes (200): CP INHA EXT1 GPC1 HACL2 PFKFB3 FOSL2 ANXA2 HAS1 RORA PGM2 NOCT PYGM LXN GLRX IDS PPARGC1A IL6 DUSP1 EFNA3 PDK1 PLAUR F3 DPYSL4 ISG20 GAPDHS RBPJ PNRC1 BHLHE40 TPD52 CA12 DTNA PPP1R15A ADORA2B KDELR3 GBE1 TNFAIP3 GCNT2 NR3C1 S100A4 LARGE1 B4GALNT2 ENO2 KDM3A ENO3 ALDOA CAVIN3 ERRFI1 GAA IGFBP1 PDGFB ATF3 KLF7 RRAGD PKP1 TES PLIN2 SLC2A5 CCNG2 NDST1 MYH9 PLAC8 ALDOC IER3 TKTL1 GYS1 ANGPTL4 MIF XPNPEP1 FBP1 CHST2 TPST2 P4HA2 PRDX5 TIPARP GALK1 CDKN1A PAM GPI BCL2 PKLR GAPDH SLC37A4 SDC4 TGM2 PGK1 MAP3K1 CASP6 B3GALT6 STC2 NFIL3 BNIP3L SLC2A3 FOS SDC2 PGAM2 KIF5A PFKP SERPINE1 FOXO3 PCK1 PRKCA VEGFA IGFBP3 SLC2A1 NDST2 GRHPR CAV1 AKAP12 CCN5 DDIT3 HMOX1 BTG1 ANKZF1 PGF CSRP2 SLC6A6 EDN2 LDHA TPBG WSB1 ETS1 TGFBI TPI1 TMEM45A BRS3 ERO1A STBD1 MAFF PDK3 LALBA P4HA1 MT1E GCK CDKN1B NEDD4L VHL LDHC CCN1 LOX HSPA5 EGFR PHKG1 AK4 UGP2 ENO1 ZFP36 TGFB3 COL5A1 ZNF292 SDC3 ACKR3 MXI1 SULT2B1 VLDLR AMPD3 DDIT4 CITED2 PIM1 BGN ALDOB GPC3 SLC25A1 SAP30 PPP1R3C CAVIN1 ATP7A HK1 GPC4 SRPX BCAN KLF6 HS3ST1 HEXA NAGK CDKN1C PGM1 STC1 ADM HK2 SIAH2 SCARB1 JUN KLHL24 CHST3 MT2A CCN2 NCAN JMJD6 CXCR4 PPFIA4 HDLBP IRS2 PFKL NDRG1 HOXB9 EFNA1 DCN FAM162A SELENBP1

Column: crc-22-0443-s03.xlsx-Supplemental_Table_3-Supplemental_Table_3_49-gene_hypoxia-immune_signature
Caption: 54 genes from this signature, 49 were detectable in each of the three cohorts (**Supplementary Table S3**)  Supplementary Table S3. 49-gene hypoxia-immune signature  Click here for additional data file
Genes (49): GNAI1 KRT17 HAVCR2 HLA-DPA1 CCL5 CD274 PGK1 ICAM1 CTLA4 CD80 SACK1B TBX21 DCBLD1 MRPS17 BNC1 GNLY HLA-DRA STAT1 ANGPTL4 CDKN3 KCTD11 ANLN FOSL1 ENO1 CD4 HLA-DPB1 CXCL9 HILPDA HLA-DMB IRF1 IL18RAP CXCL10 HLA-DQA2 CA9 P4HA1 SDC1 SLC2A1 PGAM1 LAG3 LDHA IFNG CD247 HLA-DMA ICOS HLA-DQA1 SLC16A1 VEGFA ALDOA COL4A6

Column: crc-22-0443-s07.xlsx-Supplemental_Table_7-Unnamed_1
Caption: genes within the Hypoxia signature (Supplementary Table S6) and TGFβ signaling from the GSEA (**Supplementary Table S7**)  Supplementary Table S7. Core enriched genes in the TGF-β signaling  Click here for additional data file
Genes (54): BCAR3 ID3 THBS1 SERPINE1 TRIM33 JUNB FKBP1A APC SMAD6 SMAD1 ID1 TJP1 CDK9 BMPR2 CDH1 CTNNB1 BMP2 PPP1R15A CDKN1C PPM1A MAP3K7 SMAD3 TGIF1 ENG ACVR1 KLF10 ID2 TGFBR1 PMEPA1 NCOR2 SMURF1 PPP1CA NOG RHOA HDAC1 SPTBN1 HIPK2 LTBP2 SKI SLC20A1 IFNGR2 SKIL SMAD7 FURIN TGFB1 LEFTY2 RAB31 UBE2D3 FNTA BMPR1A SMURF2 ARID4B XIAP WWTR1
